Source: Rummagene, which extracts columns of genes from supplementary tables. Genes are given as human symbols even where the study used another organism, and not in the table's order.

Genes (9): BRAF, EGFR, KIT, KRAS, NRAS, PDGFRA, PIK3CA, PTEN, TP53
Column: 41416_2019_673_MOESM1_ESM.docx-0-Genes_validated_for_diagnostic_use
Caption: Primer Pool was used to detect mutations in 46 known cancer-related genes (Supplementary Table **1**)  Supplementary material

Genes (9): ABL1, AKT1, ALK, APC, ATM, CDH1, CDKN2A, CSF1R, CTNNB1
Column: 41416_2019_673_MOESM1_ESM.docx-0-Genes_presented_on_a_research_basis
Caption: Primer Pool was used to detect mutations in 46 known cancer-related genes (Supplementary Table **1**)  Supplementary material

Genes (9): ERBB2, ERBB4, FBXW7, FGFR1, FGFR2, FGFR3, FLT3, GNAS, HNF1A
Column: 41416_2019_673_MOESM1_ESM.docx-0-Genes_presented_on_a_research_basis_1
Caption: Primer Pool was used to detect mutations in 46 known cancer-related genes (Supplementary Table **1**)  Supplementary material

Genes (9): HRAS, IDH1, JAK2, JAK3, KDR, MET, MLH1, MPL, NOTCH1
Column: 41416_2019_673_MOESM1_ESM.docx-0-Genes_presented_on_a_research_basis_2
Caption: Primer Pool was used to detect mutations in 46 known cancer-related genes (Supplementary Table **1**)  Supplementary material

Genes (10): NPM1, PTPN11, RB1, RET, SMAD4, SMARCB1, SMO, SRC, STK11, VHL
Column: 41416_2019_673_MOESM1_ESM.docx-0-Genes_presented_on_a_research_basis_3
Caption: Primer Pool was used to detect mutations in 46 known cancer-related genes (Supplementary Table **1**)  Supplementary material

Paper: PMC7028919
